Source: Rummagene, which extracts columns of genes from supplementary tables. Genes are given as human symbols even where the study used another organism, and not in the table's order.

Genes (5): DCLK1, GAPDH, IL9, SAT1, TRPM5
Column: 44321_2024_Article_128.nxml-Table_1-Gene_name

Paper: PMC11479266
